Paper: PMC10313304
Source: Rummagene, which extracts columns of genes from supplementary tables. Genes are given as human symbols even where the study used another organism, and not in the table's order.

Column: medi-102-e34190.nxml--Name
Caption: The protein interaction information was obtained from the STRING database and imported into Cytoscape **3**  Six core targetsALBAKT1INSIL6TNFTP53
Genes (6): AKT1, ALB, IL6, INS, TNF, TP53
